Source: Rummagene, which extracts columns of genes from supplementary tables. Genes are given as human symbols even where the study used another organism, and not in the table's order.

Genes (9): CGB3, ECM1, ITGA3, MUC1, PHLDA1, PLEK2, TGFA, TGFB1, WNT7A
Column: CAM4-14-e70468-s002.xlsx-Table_S1-Gene

Genes (18): DKK1, ECM1, ITGA3, KRT7, MMP7, MSLN, MUC1, NTF4, PADI1, PHLDA1, PLEK2, S100A11, S100A16, S100P, SPDEF, TGFA, TGFBI, WNT7A
Column: CAM4-14-e70468-s002.xlsx-Table_S4-Symbol

Genes (19): CGB8, DKK1, ECM1, ITGA3, KRT7, MMP7, MSLN, MUC1, NTF4, PADI1, PHLDA1, PLEK2, S100A11, S100A16, S100P, SPDEF, TGFA, TGFBI, WNT7A
Column: CAM4-14-e70468-s002.xlsx-Table_S4-Ensembl

Genes (13): ACVR2A, APC, BRAF, BRCA2, CDKN2A, CTNNB1, EP300, KRAS, MAP2K4, PIK3CA, SMAD4, TGFBR2, TP53
Column: CAM4-14-e70468-s002.xlsx-Table_S5-Unnamed_1

Paper: PMC11865888
